Source: Rummagene, which extracts columns of genes from supplementary tables. Genes are given as human symbols even where the study used another organism, and not in the table's order.

Genes (16): ASB13, ATP4B, CAPN2, CDH12, CNOT4, EPN1, FAM107B, MACROD2, MMP26, NFIL3, PDE4DIP, PPP4R1, PTEN, SLC35B1, SMAD2, SPDEF
Column: oncotarget-09-11541.nxml--Gene_Symbol
Caption: whether the expression levels of these genes are associated with disease-specific survival (DSS) (Table **5**)  Cox proportional hazard analysis of disease (breast cancer) specific survival of gene expression in combined dataset (discovery and validation)ASB13CAPN2NFIL3PDE4DIPPTPRTSKAP1SLC35B1JAK2

Genes (8): ASB13, CAPN2, JAK2, NFIL3, PDE4DIP, PTPRT, SKAP1, SLC35B1
Column: oncotarget-09-11541.nxml--Genes

Paper: PMC5837756
